Gene lists read by software from the paper's tables and supplementary files (Rummagene). Names were converted to human gene symbols, whatever the organism studied; row order is not kept.

Genes (2157): A2M, AAK1, AAMDC, AARS1, ABCA1, ABCA10, ABCA8, ABCB1, ABCB4, ABCB5, ABCE1, ABCF1, ABHD12, ABI2, ABL2, ABLIM3, ABR, ABTB2, ACACB, ACAD11, ACADM, ACAT1, ACBD3, ACBD6, ACIN1, ACO1, ACO2, ACSL1, ACSL3, ACSS1, ACTG1, ACVR1, ACYP1, ADAM10, ADAM9, ADAMTS4, ADAMTS6, ADCK2, ADCY1, ADD1, ADD3, ADGRA3, ADGRB3, ADGRG1, ADGRL3, ADIPOR2, ADSS2, AFAP1, AFDN, AFG1L, AFTPH, AGAP1, AGBL3, AGBL4, AGL, AGPAT3, AGPAT5, AGRN, AHCTF1, AHI1, AHNAK, AIG1, AIMP1, AK2, AK4, AK5, AKAP10, AKAP13, AKAP19, AKAP6, AKAP9, AKT3, ALCAM, ALG14, ALK, ALMS1, AMBRA1, AMMECR1, AMPH, ANAPC10, ANGEL2, ANGPT2, ANGPTL1, ANK2, ANKAR, ANKDD1A, ANKFN1, ANKHD1, ANKRD11, ANKRD12, ANKRD23, ANKRD28, ANKRD30B, ANKS1A, ANKS1B, ANKUB1, ANO5, ANO6, ANTXR1, ANTXR2, ANXA1, ANXA10, AP1AR, AP1B1, AP1G1, AP1S2, AP1S3, AP2A2, AP3D1, AP3M2, AP3S2, AP5M1, AP5Z1, APEX1, API5, APOL1, APOL6, APPL2, ARAP2, ARB2A, ARF1, ARFGAP3, ARFIP1, ARHGAP12, ARHGAP18, ARHGAP26, ARHGAP31, ARHGAP32, ARHGAP42, ARHGAP5, ARHGAP6, ARHGDIA, ARHGEF10, ARHGEF11, ARHGEF28, ARHGEF38, ARID1B, ARID4A, ARID4B, ARID5B, ARL13B, ARL15, ARL6IP5, ARMC8, ARMH4, ARPC1A, ARPC2, ARPC5, ARRDC3, ARSG, ASAH1, ASAP2, ASCC3, ASH2L, ASPA, ASPH, ASPHD1, ATF4, ATF6B, ATF7IP, ATG12, ATG13, ATG14, ATG4C, ATL3, ATM, ATP10B, ATP10D, ATP1A1, ATP1B1, ATP1B3, ATP2B1, ATP2B4, ATP2C1, ATP5F1E, ATP5IF1, ATP5ME, ATP5MJ, ATP5PF, ATP6V0D1, ATP6V1A, ATP6V1B2, ATP6V1D, ATP6V1F, ATP7A, ATP8A1, ATR, ATRNL1, ATXN1, ATXN10, ATXN2, ATXN3, ATXN7L1, AUH, AZIN1, B2M, B4GALNT3, B4GALT1, BACE2, BACH1, BAIAP2L1, BAZ1A, BAZ2B, BBX, BCAR3, BCAS3, BCKDHB, BCL2, BCL2L13, BDP1, BICDL1, BICRAL, BIN3, BIRC3, BLCAP, BLTP2, BLTP3B, BLZF1, BMERB1, BMPR1B, BMPR2, BNC2, BNIP3L, BORCS5, BPTF, BRD7, BRI3, BRIP1, BROX, BRWD1, BRWD3, BST2, BTBD10, BTBD3, BTBD7, BTBD9, BTF3, BTG3, BTN2A2, BTN3A1, BTN3A2, C1GALT1, C1QBP, C1QTNF7, C1R, C1orf122, C1orf21, C3orf85, C6orf62, C8orf33, CA8, CABIN1, CABLES1, CACHD1, CACNA2D1, CADM1, CADM2, CADPS2, CALCOCO2, CALM1, CALM2, CALU, CAMK2D, CAMK4, CAMKMT, CAMSAP2, CAMTA1, CAP2, CAPN2, CARMIL1, CASP4, CATSPERE, CAV2, CAVIN1, CBLB, CBR1, CC2D2A, CCAR2, CCDC12, CCDC14, CCDC144A, CCDC171, CCDC18, CCDC181, CCDC196, CCDC25, CCDC39, CCDC47, CCDC7, CCDC85B, CCDC88A, CCDC91, CCDC93, CCM2, CCN3, CCND1, CCND3, CCNH, CCNL1, CCPG1, CCSAP, CCSER1, CCT3, CCT8, CD200, CD2AP, CD44, CD46, CD48, CD55, CD59, CD5L, CD99, CDC40, CDC42, CDC42BPA, CDC42BPB, CDC42EP3, CDC50A, CDC73, CDH1, CDH11, CDH18, CDH19, CDHR3, CDK14, CDK5RAP2, CDK6, CDKAL1, CDKL5, CDS2, CEACAM1, CELF2, CELSR2, CENPC, CENPP, CEP126, CEP170, CEP192, CEP350, CEP41, CEP63, CEP70, CEPT1, CERS4, CFAP161, CFAP299, CFDP1, CFLAR, CHCHD3, CHD2, CHD3, CHD7, CHD8, CHD9, CHM, CHN1, CHODL, CHPT1, CHSY3, CIITA, CILK1, CLASP1, CLCN5, CLIP4, CLMN, CLNS1A, CLSTN1, CLU, CMC2, CMPK1, CMSS1, CMTR1, CNIH4, CNN3, CNNM2, CNOT1, CNOT6, CNOT7, CNTLN, COA1, COG2, COG3, COG4, COL10A1, COL16A1, COL22A1, COL24A1, COL25A1, COMT, COP1, COPA, COPB2, COPG1, CORO1C, COX16, COX17, COX20, COX4I1, COX6A1, COX7A2, CPEB2, CPEB3, CPEB4, CPED1, CPLANE1, CPQ, CPSF6, CRACD, CRB1, CREB3L2, CREB5, CREBZF, CRTC3, CRYBG3, CSDE1, CSGALNACT1, CSNK1A1, CSNK1D, CSPG4, CST3, CSTB, CSTF3, CTBS, CTDSPL, CTSB, CTSK, CTSS, CTTN, CUEDC1, CUL1, CUL5, CUTA, CUX1, CWC15, CWC22, CWF19L2, CXCL10, CYLD, CYP4V2, CYREN, CYTH3, DAAM1, DAAM2, DAB1, DAB2, DAD1, DAP3, DAPK1, DBI, DBT, DCAF10, DCAF16, DCAF5, DCAF6, DCBLD2, DCT, DCTN2, DDB2, DDI2, DDR2, DDT, DDX10, DDX21, DDX24, DDX39B, DEGS1, DEK, DENND1B, DENND2A, DENND4A, DENND5A, DEPDC5, DESI2, DGKI, DHDDS, DHRS7, DHX36, DHX9, DIAPH2, DICER1, DIDO1, DIP2A, DIP2B, DIP2C, DISC1, DLC1, DLD, DLEU7, DLG2, DLGAP1, DMD, DNAH14, DNAI4, DNAJA1, DNAJB6, DNAJC13, DNAJC24, DNAJC8, DNHD1, DNM1L, DOCK5, DOCK7, DOK5, DOP1A, DPH5, DPH6, DPY19L2, DPY19L4, DPYD, DPYSL2, DRAM1, DRC4, DRG1, DSE, DST, DSTYK, DTNA, DTX3L, DUSP6, DUT, DYNC1H1, DYNC1LI2, DYNC2H1, DYNLL1, DYNLT1, DYNLT5, DZIP3, E2F3, ECHDC1, ECPAS, EDEM3, EDNRB, EEA1, EEF1A1, EEF1B2, EEFSEC, EEIG1, EFCAB13, EFCAB14, EFNA5, EGLN3, EHBP1, EHMT1, EIF2A, EIF2S2, EIF3D, EIF3E, EIF3I, EIF4A1, EIF4G2, EIF5, ELK4, ELP4, EMC2, ENAH, ENC1, ENDOD1, ENO1, ENO4, ENPP2, ENTPD4, EP300, EP400, EPB41, EPHA3, EPM2A, EPN2, EPRS1, ERAP1, ERAP2, ERGIC1, ERH, ERICH1, ERLEC1, ERO1B, ESR1, ESR2, ESRRG, ETS1, ETV1, ETV3, ETV6, ETV7, EVA1A, EVI5, EXOC1, EXOC2, EXOC3, EXOC5, EXT2, EXTL3, EYA1, EYS, EZH1, FAM133B, FAM135A, FAM135B, FAM13A, FAM13B, FAM168A, FAM177A1, FAM185A, FAM193B, FAM3C, FAR1, FAR2, FARP2, FARS2, FARSB, FAXC, FBRSL1, FBXL20, FBXL4, FBXL7, FBXO16, FBXO25, FBXO28, FBXO32, FBXO34, FBXO7, FBXW5, FCGR2A, FCHSD2, FCRL1, FCRL2, FDFT1, FDPS, FEM1B, FERMT2, FGD4, FGF1, FGF13, FGGY, FHDC1, FILIP1L, FIRRM, FKBP11, FKBP14, FKBP5, FLNA, FMN1, FMNL2, FMNL3, FN1, FNBP1L, FNDC3A, FNIP1, FNTA, FNTB, FOS, FOXJ3, FOXP2, FRAS1, FRMD4A, FRMD4B, FRMD6, FRYL, FSAF1, FSIP2, FTH1, FTL, FTO, FUBP1, FUCA2, FUT8, FXR1, FYN, FZD3, G2E3, GAB1, GABARAP, GABRA2, GALNT1, GALNT10, GALNT2, GARNL3, GAS7, GBF1, GBP1, GBP2, GBP4, GCFC2, GCNT2, GCSH, GDAP1L1, GDAP2, GDF15, GEN1, GGT7, GIGYF1, GIPC1, GLCCI1, GLG1, GLIPR1L1, GLRX, GLS, GLT8D1, GLUL, GMDS, GNAI3, GNAQ, GNB1, GNG11, GNG12, GNG2, GNG5, GNPTAB, GNPTG, GOLGA5, GOLGB1, GOLM2, GOLPH3, GON4L, GOPC, GORAB, GOT2, GPATCH2, GPATCH2L, GPATCH8, GPBP1L1, GPC6, GPCPD1, GPD2, GPHN, GPR135, GPR137B, GPR153, GPX4, GRID1, GRIK1, GRIP1, GRK3, GSAP, GSE1, GSK3B, GSTM2, GSTM3, GTF2A1, GTF2B, GTF2E2, GTF2F2, GTF2I, GUK1, GULP1, GXYLT2, H3-3A, H3-3B, HAS2, HBS1L, HDAC2, HDAC4, HDAC9, HEATR1, HEATR5A, HECTD1, HECTD2, HELZ2, HERC1, HERC2, HES1, HES6, HGF, HGSNAT, HHAT, HIF1A, HINT1, HIP1, HIPK2, HIPK3, HIVEP1, HLA-A, HLA-B, HLA-C, HLA-E, HLA-F, HLTF, HMBOX1, HMCN1, HMGA2, HMGB1, HMGN1, HMGN2, HMGN3, HMGXB3, HMGXB4, HNRNPA1, HNRNPC, HNRNPU, HOMER2, HOOK2, HOOK3, HP1BP3, HPS5, HS2ST1, HSD17B12, HSD17B4, HSP90AA1, HSP90AB1, HSP90B1, HTN1, HTR2C, HYCC1, IARS1, IARS2, IBTK, ICAM1, IDO1, IFI27L2, IFI44, IFI44L, IFI6, IFITM3, IFNAR1, IFRD1, IFT80, IGF2R, IGSF3, IK, IKBKB, IKZF2, IL12RB2, IL13RA1, IL15, IL6R, IL6ST, IL7, ILF2, ILK, ILRUN, IMMP2L, INPP5B, INTS10, INTS12, INTS9, IPO7, IPO9, IQCB1, IQGAP1, IRF9, IRS2, ITFG1, ITGA2, ITGA6, ITGA7, ITGB1, ITGB1BP1, ITGB3BP, ITGB8, ITM2B, ITPK1, ITPKB, ITPR1, ITPRIPL2, IVNS1ABP, JADE1, JADE2, JAK2, JAKMIP2, JARID2, JAZF1, JKAMP, JMJD1C, KANSL1, KAT6A, KAT6B, KAZN, KCNIP4, KCNJ2, KCNMB2, KCNT2, KCTD20, KCTD9, KDELR3, KDM2A, KDM5B, KHDRBS3, KIAA0232, KIAA1328, KIAA1755, KIF13A, KIF13B, KIF16B, KIF26B, KIF3A, KIF6, KIFC3, KIRREL1, KITLG, KIZ, KLF3, KLF6, KLF9, KLHDC2, KLHL22, KLHL29, KLHL4, KLHL42, KMO, KMT2C, KMT2E, KPNA1, KPNA4, KPNA5, KTN1, L3HYPDH, L3MBTL4, LAMA4, LAMB1, LAMC1, LARGE1, LARP4, LATS1, LCORL, LCP2, LDLRAD3, LDLRAD4, LEF1, LEMD3, LEPROTL1, LGALS1, LGALS3, LGALS8, LGMN, LHFPL2, LHFPL3, LIMA1, LIMK1, LIN52, LINGO2, LMBR1, LMF1, LMNA, LMO4, LNPEP, LONP2, LPCAT2, LPGAT1, LRCH2, LRMDA, LRP1, LRP2, LRPAP1, LRRC4, LRRC41, LRRC69, LRRC8D, LRRN3, LSAMP, LSM7, LTBP1, LUC7L2, LY6E, LYPLAL1, LYRM2, LYRM4, LYST, LZTS1, MACF1, MAF, MAGED2, MAK, MAMDC2, MAML3, MAN1A2, MAN2A1, MANBA, MAP1B, MAP2, MAP2K4, MAP2K5, MAP3K12, MAP3K2, MAP3K7, MAP4, MAP4K4, MAP4K5, MAPK1, MAPK8, MAPKAPK2, MAPRE2, MARCKS, MARCKSL1, MAX, MBD5, MBNL1, MBOAT1, MBP, MBTPS1, MCC, MCEE, MCF2L2, MCM3AP, MCM9, MCPH1, MCTP1, MCUB, MDFIC, MDGA2, MDH2, MDK, MDM2, MDM4, MDN1, ME3, MEAF6, MED13, MED13L, MED15, MED27, MEF2C, MEGF9, METTL15, METTL16, METTL9, MFGE8, MFHAS1, MFSD12, MGAT1, MGAT5, MGME1, MGST1, MGST2, MIA2, MIA3, MICAL3, MICALL2, MICOS13, MICU2, MICU3, MIDEAS, MIDN, MIER1, MIF, MINDY2, MIPEP, MIPOL1, MITF, MKLN1, MLIP, MLLT3, MMP16, MMP24OS, MNAT1, MNMIP1, MOB1B, MOB3B, MOB4, MORC3, MORC4, MORF4L2, MOV10, MPDZ, MPPED2, MPRIP, MPZL1, MR1, MRNIP, MRPL1, MRPL20, MRPL3, MRPL47, MRPS21, MRPS25, MRPS33, MRPS6, MSH3, MSH5, MSN, MSRA, MT-ATP6, MT-CO1, MT-CO2, MT-CO3, MT-CYB, MT-ND2, MT-ND3, MT-ND4, MT-ND5, MT-ND6, MT2A, MTBP, MTCH1, MTCH2, MTERF1, MTF2, MTHFD1L, MTHFD2L, MTMR10, MTMR12, MTOR, MTPN, MTR, MTUS1, MYCBP2, MYL6, MYLK, MYO10, MYO1B, MYO1E, MYSM1, N4BP1, NAA15, NAALADL2, NACA, NAMPT, NAP1L4, NARS1, NAV1, NAV2, NAV3, NBEA, NBL1, NBN, NCK1, NCK2, NCKAP5, NCOA6, NCOA7, NCOR1, NCOR2, NDRG3, NDUFA1, NDUFAF2, NDUFAF8, NDUFB1, NDUFB2, NDUFB3, NDUFB4, NDUFB6, NDUFS8, NEDD4, NEDD4L, NEDD8, NEDD9, NEGR1, NEK1, NEK11, NEK7, NEK9, NEMF, NES, NFAT5, NFATC3, NFIB, NFIC, NFKB1, NFKBIA, NFKBIZ, NHLRC3, NHSL1, NIBAN1, NICOL1, NIN, NIPAL2, NIPAL3, NIPBL, NLGN1, NLRC5, NMD3, NME2, NMNAT3, NNMT, NOC2L, NOL4L, NOL7, NOP58, NOPCHAP1, NOX4, NPAS3, NPAT, NPC2, NPHP3, NPL, NPLOC4, NPM1, NR2C2, NR3C1, NR3C2, NRDC, NRDE2, NRF1, NRG2, NRG3, NRXN3, NSD3, NT5C3A, NT5DC1, NT5DC3, NUBPL, NUCKS1, NUCLEOLIN, NUF2, NUMB, NUP133, NUP160, NUP50, NUP58, NUP88, NUP93, NUP98, NUPR1, NVL, OAZ1, OCA2, OGFOD1, OGFR, OMA1, OR7C1, ORC5, OS9, OSBPL10, OSBPL8, OSBPL9, OST4, OSTM1, OTUD7A, OTUD7B, OVOL2, OXNAD1, P4HA1, PACSIN2, PAFAH1B1, PAG1, PAK1, PALM2AKAP2, PALS1, PAM, PAPOLA, PAPPA, PARK7, PARN, PARP1, PARP11, PARP14, PARP8, PARP9, PATJ, PATL2, PAWR, PAX3, PAXBP1, PBX3, PCBP1, PCDH7, PCED1A, PCM1, PCMT1, PCNX2, PCNX4, PDAP1, PDCD4, PDCD7, PDE10A, PDE3A, PDE3B, PDE4B, PDE7B, PDE8A, PDGFD, PDIA4, PDIA6, PDK4, PDLIM5, PDPR, PDSS2, PDZD2, PEBP1, PEX1, PEX3, PFN1, PGAP1, PGK1, PGM3, PHACTR4, PHF21A, PHGDH, PHIP, PIAS2, PIGB, PIGL, PIGU, PIK3C2A, PIK3CB, PIK3R1, PIK3R3, PIK3R4, PINX1, PIP4K2A, PIP5K1A, PIP5K1B, PITPNB, PJA2, PKD2, PLA2G4C, PLAAT3, PLAT, PLBD2, PLCB1, PLCB4, PLCG1, PLCL1, PLCXD3, PLD1, PLEC, PLEKHA1, PLEKHA2, PLEKHA5, PLEKHF2, PLEKHG1, PLEKHH1, PLEKHH2, PLP1, PLPP5, PLSCR1, PLSCR4, PLXNA1, PMM2, PMP22, PMPCB, PNISR, PNN, PNRC1, POFUT2, POLA1, POLR1C, POLR2A, POLR2J3, POLR2L, POLR3D, POSTN, PPARGC1B, PPCDC, PPFIBP2, PPIL4, PPM1A, PPM1B, PPM1D, PPM1H, PPP1R12B, PPP1R14B, PPP1R16B, PPP2CB, PPP2R2A, PPP2R3A, PPP2R3C, PPP2R5A, PPP2R5C, PPP2R5E, PPP3CC, PPP4R2, PPP4R3A, PPP6R2, PPWD1, PRCP, PRDM2, PRDX1, PRELID2, PREP, PRICKLE2, PRIM2, PRKAB2, PRKACB, PRKAG2, PRKAR2B, PRKD1, PRKD3, PRKDC, PRKN, PRKRIP1, PRMT2, PRMT3, PRMT7, PROCR, PRORP, PROS1, PRP4K, PRPF3, PRPF38B, PRPF8, PRR12, PRR14L, PRR16, PRRC1, PRRC2B, PRRC2C, PRRX1, PRUNE2, PSAP, PSIP1, PSMA1, PSMA3, PSMA6, PSMB10, PSMB2, PSMB5, PSMB8, PSMB9, PSMC1, PSMC2, PSMC6, PSMD14, PSME1, PSME2, PSME3IP1, PTCD3, PTCHD4, PTK2, PTMA, PTMS, PTPN1, PTPN11, PTPN12, PTPN13, PTPN14, PTPRB, PTPRJ, PTPRK, PTPRZ1, PUDP, PUM1, PUS7, PYGB, PYGL, QKI, QPCT, QTMAN, QTRT2, R3HCC1L, RAB10, RAB11A, RAB13, RAB27A, RAB2A, RAB2B, RAB3GAP2, RAB5C, RAB7A, RAB8B, RABEP1, RABGAP1, RABGEF1, RAD23B, RAD50, RAD51B, RAD9A, RAF1, RAI1, RALA, RALGAPA1, RALGPS2, RANBP1, RANBP17, RAP1B, RAPGEF2, RAPH1, RARA, RARB, RARS2, RASA1, RASA2, RASAL2, RASSF3, RASSF8, RAVER2, RBBP5, RBBP7, RBFOX2, RBL2, RBM17, RBM23, RBM25, RBM28, RBM3, RBM43, RBM8A, RBMS3, RBP2, RBPJ, RBPMS, RCAN1, RCN1, RCOR1, RCOR3, RDH11, RDH5, RDX, REPS1, RER1, RERE, RESF1, REV3L, REXO4, RFC1, RFTN1, RGL1, RGMB, RGS20, RHOBTB3, RHOJ, RIC1, RIGI, RIMBP2, RINT1, RIPK1, RIPOR2, RLF, RLIM, RMND1, RNASEK, RNF13, RNF144B, RNF145, RNF146, RNF150, RNF157, RNF169, RNF19A, RNF213, RNF220, RNF43, RNF8, RNGTT, RNMT, RNPC3, RO60, ROBO2, ROMO1, RORA, RPAP2, RPF2, RPGR, RPL10, RPL10A, RPL11, RPL12, RPL13, RPL14, RPL15, RPL17, RPL18, RPL18A, RPL21, RPL22, RPL23, RPL23A, RPL24, RPL26, RPL27A, RPL28, RPL3, RPL30, RPL31, RPL32, RPL35A, RPL36, RPL37, RPL37A, RPL39, RPL41, RPL5, RPL7, RPL7A, RPL8, RPLP2, RPN1, RPRD1A, RPS10, RPS12, RPS16, RPS17, RPS18, RPS2, RPS20, RPS21, RPS24, RPS27, RPS28, RPS29, RPS3, RPS3A, RPS4X, RPS6, RPS6KA2, RPS6KC1, RPS7, RPS8, RPS9, RPSA, RRAS2, RRBP1, RREB1, RRP15, RSAD2, RSBN1L, RTN4, RTRAF, RTTN, RUFY3, RUNX1, RUNX2, RUVBL1, RXFP1, RYK, S100A1, S100A11, S100A6, S100B, SAMD4A, SAMD5, SAMD9, SAMHD1, SANBR, SARAF, SASH1, SBF2, SBNO1, SCAF8, SCFD1, SCFD2, SCGB2B2, SCLT1, SCN9A, SCO1, SCP2, SCPEP1, SCRG1, SCUBE3, SCYL3, SDC3, SDCCAG8, SDHC, SEC22A, SEC22B, SEC22C, SEC23A, SEC24B, SEC24D, SEC61A1, SEC61B, SEC61G, SEC62, SEC63, SECISBP2L, SEL1L, SELENOF, SEM1, SEMA3C, SEMA3D, SEMA3E, SEMA6A, SEMA6D, SENP6, SENP7, SERBP1, SERF2, SERGEF, SERINC1, SERINC5, SERP1, SERPINB1, SERPINE2, SERTAD2, SETBP1, SEZ6L2, SF3B1, SF3B3, SFMBT2, SFPQ, SFSWAP, SFT2D2, SGCD, SGCE, SGIP1, SGK1, SGK3, SGMS1, SH2D4A, SH3BP5, SH3GLB1, SH3PXD2B, SHFL, SHMT1, SHOC1, SHPRH, SHTN1, SIAH1, SIL1, SIN3A, SIPA1L1, SIPA1L2, SLC11A2, SLC20A2, SLC24A5, SLC25A24, SLC25A36, SLC25A37, SLC25A6, SLC26A2, SLC26A5, SLC30A7, SLC33A1, SLC35A1, SLC35B3, SLC35F1, SLC35G2, SLC37A3, SLC38A6, SLC38A9, SLC39A11, SLC39A14, SLC44A1, SLC4A2, SLC4A4, SLC5A3, SLC60A2, SLC6A15, SLC7A6OS, SLC9C1, SLCO3A1, SLF1, SLIRP, SLIT2, SLK, SLMAP, SLX4IP, SMAD3, SMAP2, SMARCA2, SMARCA5, SMC6, SMG6, SMG7, SMO, SMURF1, SMURF2, SMYD2, SMYD3, SND1, SNRK, SNRNP70, SNTB1, SNTB2, SNTG1, SNW1, SNX1, SNX14, SNX29, SNX3, SNX4, SNX6, SNX9, SOAT1, SOCS6, SOD1, SON, SORCS1, SOS2, SOX13, SOX4, SOX5, SOX6, SPAG1, SPAG16, SPARCL1, SPATA1, SPATA22, SPATA6, SPATS2L, SPC25, SPDYE1, SPDYE2, SPDYE3, SPECC1, SPG7, SPICE1, SPIRE1, SPP1, SPPL3, SPRED1, SPSB1, SPTAN1, SPTLC2, SQSTM1, SREBF2, SRGAP1, SRGAP2, SRP54, SRP9, SRPX, SRRM1, SRSF10, SRSF11, SRSF4, SS18, SSBP2, SSH2, SSR1, SSR2, SSR3, ST13, ST3GAL3, ST3GAL6, ST6GALNAC2, ST7, STAG1, STARD13, STARD7, STARD9, STAT2, STAT3, STAT5A, STAT5B, STAT6, STIM1, STIM2, STK10, STK24, STK32A, STMN1, STMN3, STOM, STRADB, STRN3, STT3B, STX12, STX19, STX6, STX7, STX8, STXBP1, STXBP3, STXBP6, STYXL1, SUCO, SUGP2, SUMF2, SUMO2, SUPT16H, SUPT3H, SUSD6, SVIL, SVIP, SWAP70, SWT1, SYCP3, SYF2, SYNCRIP, SYNE1, SYNE2, SYNJ1, SYNPO2, SYT1, TAB2, TACC1, TAF15, TAF4B, TAGLN2, TANC2, TANGO6, TAOK3, TAP1, TAPT1, TARBP1, TARDBP, TAX1BP1, TBC1D1, TBC1D22A, TBC1D32, TBC1D8, TBCD, TBL1XR1, TCEAL4, TCEAL9, TCF20, TCF25, TCF7L2, TCP1, TEAD1, TEC, TENM3, TENM4, TENT5A, TERF2IP, TES, TESK2, TEX9, TFAP2A, TFB1M, TFG, TFIP11, TGIF1, THAP5, THBS2, THRAP3, THSD7A, TIAM1, TIAM2, TIMMDC1, TIPRL, TLK1, TLN2, TM7SF3, TM9SF2, TM9SF3, TMA7, TMBIM1, TMCC1, TMCO4, TMED10, TMED5, TMED9, TMEM117, TMEM123, TMEM132A, TMEM135, TMEM14B, TMEM165, TMEM178B, TMEM183A, TMEM208, TMEM243, TMEM260, TMEM39A, TMEM50B, TMEM60, TMEM63A, TMEM68, TMSB10, TMTC1, TMTC2, TMX1, TMX3, TNFAIP3, TNFRSF12A, TNFRSF14, TNFRSF19, TNFRSF21, TNKS, TNNT1, TNPO1, TNRC6B, TNS2, TNS3, TOM1L2, TOMM20, TOR1AIP1, TOR1AIP2, TP53BP2, TPGS2, TPM3, TPP1, TPR, TRA2A, TRA2B, TRAF3, TRAF3IP2, TRAF5, TRAK1, TRAPPC1, TRAPPC3, TRAPPC8, TRIB2, TRIM13, TRIM22, TRIM25, TRIM26, TRIM33, TRIM38, TRIM4, TRIM44, TRIM5, TRIM73, TRIM9, TRIP11, TRMT11, TRMT1L, TRMT9B, TRMU, TRPM1, TRPM3, TSC2, TSC22D2, TSC22D3, TSC22D4, TSGA10, TSHR, TSLIG3A, TSNAX, TSPAN14, TSPAN5, TSPO, TSPYL2, TSTD3P, TTC14, TTC17, TTC27, TTC28, TTC3, TTC39C, TTC7B, TTL, TTLL3, TUG1, TULP4, TXNDC17, TXNIP, TYR, TYRP1, TYW1, U2SURP, UBASH3B, UBB, UBE2B, UBE2E2, UBE2E3, UBE2G1, UBR2, UBR4, UBXN8, UCHL5, UFD1, UFL1, UFSP2, UGCG, ULK2, UMAD1, UNC13B, UPF3A, UQCR10, UQCRB, URB1, USP10, USP16, USP22, USP24, USP45, USP47, USP48, USP53, USP6NL, USP8, UST, UTP11, UTP20, UVSSA, VAC14, VAMP5, VAV3, VEPH1, VIM, VKORC1L1, VMP1, VPS35, VPS35L, VPS37A, VPS45, VPS4B, VPS50, VPS53, VPS8, VTI1A, VTI1B, VXN, WARS1, WASF2, WASHC4, WASL, WDFY1, WDFY3, WDR20, WDR25, WDR26, WDR70, WDTC1, WIPF1, WIPI1, WLS, WRN, WTAP, WWC3, WWOX, WWTR1, XAF1, XPNPEP3, XPO4, XPO7, XPOT, XRN1, XRRA1, XYLB, XYLT1, YAP1, YBX1, YLPM1, YWHAE, YWHAG, YWHAZ, ZBTB16, ZBTB41, ZC2HC1A, ZC3H12C, ZC3H7A, ZC3HAV1, ZDHHC14, ZDHHC21, ZEB2, ZFAND3, ZFAND5, ZFHX3, ZFP36L1, ZFPM2, ZFYVE26, ZHX2, ZHX3, ZKSCAN1, ZMAT1, ZMYND8, ZNF10, ZNF148, ZNF235, ZNF254, ZNF282, ZNF292, ZNF326, ZNF337, ZNF362, ZNF385B, ZNF394, ZNF432, ZNF438, ZNF44, ZNF451, ZNF462, ZNF521, ZNF529, ZNF544, ZNF577, ZNF609, ZNF644, ZNF652, ZNF654, ZNF703, ZNF704, ZNF746, ZNF766, ZNF780B, ZNF804A, ZNF804B, ZNF827, ZNF83, ZNF841, ZNF862, ZNF875, ZNFX1, ZRANB2, ZYG11B
Column: 41586_2023_6837_MOESM14_ESM.csv--Unnamed_0
Caption: 1 (Fig. 4e; Fisher’s exact test, odds ratio = 6.8, P = 1.1 × 10−**11**)  Differential gene expression between tumour cluster 1 and tumour cluster 2 from Slide-tags snRNA-seq performed on human melanoma

Genes (105): ACP5, ADAM12, ADAM19, ADCY2, AMOTL2, APOE, ASAH1, AXL, BGN, BIRC3, BIRC7, C21orf91, CAPN3, CCN1, CDH1, CDH13, CDK14, CDK2, CEACAM1, COL13A1, CRIM1, CRISPLD2, DAPK1, DCT, DKK3, DPYD, EFEMP1, EGFR, F2RL1, FAM174B, FGF2, FLNB, FOSL2, FOXD1, FST, FZD2, GALNT3, GNPTAB, GPM6B, GPR143, GPRC5B, GYG2, HEG1, HPS4, HS3ST3A1, INPP4B, IRF4, ITGA2, ITGA3, IVNS1ABP, JUN, LOXL2, MBP, MICAL1, MITF, MLANA, MLPH, MYL12B, MYO1D, MYOF, NR4A3, NRP1, NTM, NUAK1, OCA2, OSMR, PDGFC, PHACTR1, PIR, PLXNC1, PMEL, PODXL, RAB27A, RAB38, RGS20, RHOQ, RRAGD, S100A2, SEMA6A, SIRPA, SLC22A4, SLC45A2, SLIT2, SOX10, SOX9, ST3GAL6, STX7, SYNJ2, TCF4, TEAD4, TGM2, THBS1, TLE4, TNC, TNFRSF11B, TNFRSF14, TPBG, TPM1, TRPM1, TYR, TYRP1, WDR91, WNT5A, ZEB1, ZFYVE16
Column: 41586_2023_6837_MOESM18_ESM.csv--Gene
Caption: AddModuleScore in Seurat with a list of genes adapted from previous work46,85 (Supplementary Table **15**)  Mesenchymal-like and melanocytic-like genes used to score tumour cells, human melanoma

Genes (264): A2M, ACTB, ACTG1, ADAM19, ADAR, AGAP1, AHNAK, AKT3, ANKRD28, ANKRD44, ANP32B, ANXA1, AP3S1, ARHGAP35, ARHGDIB, ARID4B, ARL6IP1, ASPH, ATF6, ATP5MC3, AUH, BAZ1B, BCL2, BICD1, BICDL1, BMPR1A, BZW1, CAMK4, CANX, CBL, CBLB, CCDC141, CCDC18, CCND3, CCSER2, CD226, CD38, CD52, CD74, CD8B, CEMIP2, CKLF, CLEC2D, CLIC1, CNOT6L, COTL1, COX4I1, CRADD, CRIM1, CRIP1, CRYBG1, CTSW, CXCL13, DAPK2, DDIT4, DDX60, DDX60L, DNAJC1, DTHD1, DUSP4, DUT, EEA1, EEF1A1, EEF1G, EEIG1, EIF2AK2, ELMO1, ENO1, EPSTI1, ESYT2, ETV1, EYA3, FHIP2A, FLNA, GAB3, GAPDH, GBP1, GOLIM4, GPHN, GPR171, GPRIN3, GZMA, GZMB, GZMH, H1-3, H1-4, H2AC6, H2AZ2, H3-3A, H4C3, HAVCR2, HERC5, HERC6, HIVEP2, HIVEP3, HLA-DPA1, HLA-DPB1, HLA-DQA1, HLA-DQB1, HLA-DRA, HLA-DRB1, HLA-DRB5, HMGB1, HMGB2, HMGN2, HNRNPR, HSP90AA1, HSPA9, HSPD1, IFI16, IFI27, IFI44, IFI44L, IFI6, IFNG, INPP5F, IPCEF1, IRF1, ISG15, ISG20, ITGA4, JARID2, JAZF1, JMJD1C, KAT2B, KIF20B, KLHL28, KLRD1, KRAS, LCP1, LDHA, LDLRAD4, LPP, LSP1, LYST, MAML2, MAN1A1, MAPRE2, MBP, MDFIC, MT-ATP6, MT-CO1, MT-CO2, MT-CO3, MT-CYB, MT-ND4, MVB12B, MX1, MX2, MYL6, MZT2B, N4BP1, NAB1, NCALD, NDC80, NDFIP1, NDUFB8, NFAT5, NIPBL, NKG7, NPM1, OAS2, OGDH, OPRM1, PAN3, PDE4D, PDE7B, PDIA6, PGK1, PHF3, PHTF2, PIK3C3, PIK3CB, PIK3R5, PIP4K2A, PLAAT4, PLP2, PLSCR1, PPA2, PPIA, PPIB, PPM1G, PRDM1, PRF1, PRKCH, PRKD3, PSMA2, PSMB10, PTEN, PTPN4, RAB8B, RAC2, RAD23B, RALGAPA2, RAN, RASA1, RDX, REEP5, RORA, RPL10A, RPL14, RPL19, RPL21, RPL3, RPL4, RPL7, RPL8, RPLP0, RPS18, RPS2, RPS26, RPS4X, RPS6, RSAD2, RUNX1, RUNX2, S100A4, SAMD9L, SAMHD1, SAT1, SCMH1, SELENOS, SERBP1, SIDT1, SLC12A6, SLC16A7, SLC30A7, SLF1, SLFN12L, SLTM, SMARCA2, SMC4, SMCHD1, SNX9, SPATS2L, ST6GALNAC3, SURF4, SYTL3, TET2, TMEM131L, TMEM165, TNFAIP8, TOX, TPI1, TPK1, TRAF5, TRAK2, TRAT1, TRIM22, TRPM7, TTN, TUBA1B, UBASH3B, UBB, UPF3A, USP24, VAV3, VIM, WNK1, XAF1, YBX1, ZC3H12C, ZCCHC2, ZNF644
Column: 41586_2023_6837_MOESM13_ESM.csv--Unnamed_0
Caption: cell cDNA profiles, recovering 419 cells with α-chains (279 unique), 761 cells with β-chains (4**10**)  Differential gene expression between CD8 T cells in tumour compartment 1 and tumour compartment 2 from Slide-tags multiome performed on human melanoma

Genes (51): ADAM10, ALCAM, APP, ARF6, B2M, C3, CALM1, CALM2, CALM3, CALR, CD22, CD40LG, CD55, CD80, CD99, CNTN1, COL18A1, COL4A2, COPA, CXCL13, FAM3C, FGF11, FN1, GNAI2, GNAS, GRN, HLA-A, HLA-B, HLA-C, HLA-DPB1, HLA-DQA2, HLA-DQB1, HLA-DRA, HMGB1, HSP90AA1, ICAM3, ITGB2, LGALS1, LRPAP1, LTB, MIF, NECTIN2, NTRK3, OMG, PDCD1LG2, PSAP, PSEN1, SEMA4B, ST6GAL1, TGFB1, VIM
Column: 41586_2023_6837_MOESM11_ESM.csv--ligand
Caption: interactions and dark-zone enrichment of 9 interactions (Extended Data Fig. 7e and Supplementary Table **8**)  Germinal centre zone enrichment test of receptor–ligand interactions, human tonsil

Genes (53): ADCY7, APLP2, CACNA1C, CANX, CD19, CD22, CD226, CD247, CD28, CD3D, CD3G, CD4, CD40, CD44, CD53, CD6, CD74, CD79A, CD81, CELSR1, CLEC2D, CNR1, CR1, CXCR4, CXCR5, DCBLD2, EGFR, ESR1, FAS, FGFR1, HMMR, ITGAL, ITGB1, KCNN4, KCNQ5, LPP, NOTCH1, OPRM1, P2RY12, PDCD1, PILRB, PTPRA, PTPRC, PTPRS, SMAP1, SORL1, TFRC, TLR4, TNFRSF14, TNFRSF1B, TRAF3, TSHR, TSPAN14
Column: 41586_2023_6837_MOESM11_ESM.csv--receptor
Caption: interactions and dark-zone enrichment of 9 interactions (Extended Data Fig. 7e and Supplementary Table **8**)  Germinal centre zone enrichment test of receptor–ligand interactions, human tonsil

Genes (168): ADAM10, ADAM12, ADAM17, ADAM28, ADAM29, AFDN, ALCAM, APOE, APP, ARF1, ARF6, B2M, BMP7, BSG, BTLA, C3, C5, CALM1, CALM2, CALM3, CALR, CCL19, CCL21, CCL5, CD22, CD24, CD28, CD38, CD40LG, CD47, CD48, CD52, CD55, CD58, CD72, CD80, CD86, CD99, CDH1, CNTN1, CNTN4, COL18A1, COL1A1, COL1A2, COL3A1, COL4A2, COL4A3, COL4A4, COL6A1, COL6A2, COL6A3, COPA, CP, CXCL13, CXCL14, DCN, EFNA5, EFNB2, ENTPD1, FAM3C, FBN1, FCER2, FGF11, FGF14, FN1, FSTL1, GAS6, GNAI2, GNAS, GPI, GRN, GSTP1, GZMA, HLA-A, HLA-B, HLA-C, HLA-DMA, HLA-DMB, HLA-DOB, HLA-DPA1, HLA-DPB1, HLA-DQA1, HLA-DQA2, HLA-DQB1, HLA-DRA, HLA-DRB1, HLA-DRB5, HLA-E, HLA-F, HMGB1, HSP90AA1, HSP90B1, HSPA4, ICAM3, IGF1, IGSF10, IL15, IL16, IL21, IRAK4, ITGB2, JAM3, LAMA2, LAMA3, LAMA4, LAMC1, LAMC2, LGALS1, LIN7C, LMAN1, LRIG1, LRIG2, LRPAP1, LTB, LUM, LY86, LYZ, MAML2, MELTF, MFGE8, MFNG, MIF, MMP9, MTMR4, NAMPT, NECTIN2, NECTIN3, NRG1, NRG2, NTNG1, NTRK3, NUCB2, OMG, PDAP1, PDCD1LG2, PDGFC, PKM, PNOC, POMC, PSAP, PSEN1, PTDSS1, PTPN11, PTPN6, RARRES1, RARRES2, RTN4, S100A4, SEMA3A, SEMA4A, SEMA4B, SEMA4D, SEMA5A, SEMA7A, SIRPG, SPARC, SPON1, SPTAN1, ST6GAL1, TGFB1, TIGIT, TIMP1, TNC, TNFSF10, TNFSF13B, VEGFC, VIM, YBX1
Column: 41586_2023_6837_MOESM10_ESM.csv--ligand_complex
Caption: are well-characterized axes of communication during B cell maturation (Fig. 3i and Supplementary Table **7**)  Receptor–ligand interaction prediction results, human tonsil

Genes (164): ABCA1, ACTR2, ADCY7, ADGRE5, ADGRG5, ADORA2A, ADRA2A, AMFR, APLP2, APP, CACNA1C, CADM1, CANX, CCR6, CCR7, CD180, CD19, CD2, CD22, CD226, CD247, CD28, CD3D, CD3G, CD4, CD40, CD44, CD46, CD47, CD5, CD53, CD6, CD63, CD69, CD72, CD74, CD79A, CD80, CD81, CD86, CD96, CD99L2, CDH2, CELSR1, CHL1, CLEC2D, CMKLR1, CNR1, CNTN1, CR1, CR2, CXCR4, CXCR5, DAG1, DCBLD2, DDR2, DIP2A, EGFR, EPHA3, EPHB2, ERAP1, ERBB4, ESR1, FAS, FCAMR, FCRL4, FGFR1, FGFR2, GPNMB, GRIN2B, HLA-DPB1, HMMR, IFNAR1, IGF1R, IGF2R, IL2RA, IL4R, IL6R, INSR, ITGA1, ITGA4, ITGA6, ITGAL, ITGAM, ITGAV, ITGAX, ITGB1, ITGB8, KCNN4, KCNQ1, KCNQ5, KLRG1, KLRK1, LAMP1, LIFR, LILRB1, LPP, LRP10, LRP8, LRRC4C, LSR, MCFD2, MERTK, MET, MILR1, MS4A4A, NECTIN2, NETO2, NOTCH1, NOTCH2, NRP2, OPRM1, P2RY12, PARD3, PDCD1, PDCD2, PDGFRB, PECAM1, PILRB, PLD1, PLXNB2, PLXNC1, PLXND1, PTPRA, PTPRB, PTPRC, PTPRG, PTPRK, PTPRM, PTPRS, RAMP3, RECK, RHBDF2, RIPK1, RPSA, S1PR2, S1PR3, SCARB1, SIGLEC10, SIRPG, SLC16A1, SLC16A7, SLC40A1, SMAD3, SMAP1, SORL1, TFRC, TGFBR3, TIGIT, TLR1, TLR4, TLR6, TNFRSF10A, TNFRSF13B, TNFRSF13C, TNFRSF14, TNFRSF17, TNFRSF1B, TNFRSF21, TRAF2, TRAF3, TSHR, TSPAN14, TSPAN5
Column: 41586_2023_6837_MOESM10_ESM.csv--receptor_complex
Caption: are well-characterized axes of communication during B cell maturation (Fig. 3i and Supplementary Table **7**)  Receptor–ligand interaction prediction results, human tonsil

Genes (553): ALX3, ARGFX, ARNT2, ASCL1, ATF2, ATF3, ATF4, ATF6, ATF7, ATOH7, BACH1, BACH2, BARHL1, BARHL2, BARX1, BARX2, BATF, BATF3, BCL6, BCL6B, BHLHE22, BHLHE23, BHLHE40, BHLHE41, BSX, CDX1, CDX2, CDX4, CEBPA, CEBPB, CEBPD, CEBPE, CEBPG, CENPB, CLOCK, CREB1, CREB3, CREB3L1, CREB3L4, CREM, CTCF, CTCFL, CUX1, CUX2, DBP, DLX5, DLX6, DMRT3, DMRTA2, DMRTC2, DPRX, DRGX, DUX4, DUXA, E2F1, E2F2, E2F3, E2F4, E2F6, E2F7, E2F8, EBF1, EBF3, EGR1, EGR2, EGR3, EGR4, EHF, ELF1, ELF2, ELF3, ELF4, ELF5, ELK1, ELK3, ELK4, EMX1, EMX2, EN1, EN2, EOMES, ERF, ERG, ESR1, ESR2, ESRRA, ESRRB, ESX1, ETS1, ETS2, ETV1, ETV2, ETV3, ETV4, ETV5, ETV6, EVX1, EVX2, FERD3L, FEV, FIGLA, FLI1, FOS, FOSL1, FOSL2, FOXA1, FOXA2, FOXA3, FOXB1, FOXC1, FOXC2, FOXD1, FOXD2, FOXE1, FOXF2, FOXG1, FOXH1, FOXI1, FOXK1, FOXK2, FOXL1, FOXN3, FOXO3, FOXO4, FOXO6, FOXP1, FOXP2, FOXP3, GABPA, GATA1, GATA2, GATA3, GATA4, GATA5, GATA6, GBX1, GBX2, GCM1, GCM2, GFI1, GLI2, GLI3, GLIS1, GLIS2, GLIS3, GMEB2, GRHL1, GRHL2, GSC, GSC2, GSX1, GSX2, HAND2, HES1, HES2, HES5, HES6, HES7, HESX1, HEY1, HEY2, HIC2, HIF1A, HINFP, HLF, HMBOX1, HNF1A, HNF1B, HNF4A, HNF4G, HOXA1, HOXA10, HOXA13, HOXA2, HOXA4, HOXA5, HOXA6, HOXA7, HOXA9, HOXB13, HOXB2, HOXB3, HOXB4, HOXB5, HOXB6, HOXB7, HOXB8, HOXB9, HOXC10, HOXC11, HOXC12, HOXC13, HOXC4, HOXC8, HOXC9, HOXD10, HOXD11, HOXD12, HOXD13, HOXD3, HOXD4, HOXD8, HOXD9, HSF1, HSF2, HSF4, IKZF1, INSM1, IRF1, IRF2, IRF3, IRF4, IRF5, IRF6, IRF7, IRF8, IRF9, ISL2, ISX, JDP2, JUN, JUNB, JUND, KLF10, KLF11, KLF13, KLF14, KLF15, KLF16, KLF17, KLF2, KLF3, KLF4, KLF5, KLF6, KLF9, LBX1, LBX2, LEF1, LHX1, LHX2, LHX5, LHX6, LHX9, LMX1A, LMX1B, MAF, MAFA, MAFF, MAFG, MAFK, MAX, MAZ, MEF2A, MEF2B, MEF2C, MEF2D, MEIS1, MEIS2, MEIS3, MEOX1, MEOX2, MGA, MITF, MIXL1, MLX, MLXIPL, MNT, MNX1, MSANTD3, MSC, MSGN1, MSX1, MSX2, MTF1, MXI1, MYB, MYBL1, MYBL2, MYC, MYCN, MYF5, MYF6, MYOD1, MYOG, MZF1, NEUROD1, NEUROD2, NEUROG1, NEUROG2, NFATC2, NFATC3, NFATC4, NFE2, NFE2L1, NFIA, NFIB, NFIC, NFIL3, NFIX, NFKB1, NFKB2, NFYA, NFYB, NFYC, NHLH1, NHLH2, NKX2-2, NKX2-3, NKX2-5, NKX2-8, NKX6-1, NKX6-2, NKX6-3, NOTO, NR1D1, NR1D2, NR1H4, NR1I2, NR1I3, NR2C1, NR2C2, NR2F1, NR2F2, NR3C1, NR3C2, NR4A1, NR4A2, NR5A1, NR6A1, NRF1, NRL, OLIG1, OLIG2, OLIG3, ONECUT1, ONECUT2, ONECUT3, OSR1, OSR2, OTX1, OTX2, OVOL1, OVOL2, PAX1, PAX3, PAX4, PAX5, PAX6, PAX7, PAX9, PBX1, PBX2, PBX3, PDX1, PHOX2A, PHOX2B, PITX1, PITX2, PITX3, PKNOX1, PKNOX2, PLAG1, PLAGL2, POU1F1, POU2F1, POU2F2, POU2F3, POU3F1, POU3F2, POU3F3, POU3F4, POU4F1, POU4F2, POU4F3, POU5F1, POU5F1B, POU6F1, POU6F2, PPARD, PPARG, PRDM1, PRDM4, PROP1, PROX1, PRRX1, PRRX2, RARA, RAX, RAX2, RBPJ, REL, RELA, RELB, REST, RFX1, RFX2, RFX3, RFX4, RFX5, RFX7, RHOXF1, RORA, RORB, RORC, RREB1, RUNX2, RUNX3, RXRB, RXRG, SCRT1, SCRT2, SHOX, SIX1, SIX2, SMAD3, SMAD5, SNAI1, SNAI2, SNAI3, SOHLH2, SOX10, SOX12, SOX13, SOX14, SOX15, SOX18, SOX2, SOX21, SOX4, SOX8, SOX9, SP1, SP2, SP3, SP4, SP8, SP9, SPDEF, SPI1, SPIB, SPIC, SREBF1, SREBF2, SRF, SRY, STAT1, STAT3, TBR1, TBX1, TBX15, TBX18, TBX19, TBX2, TBX20, TBX21, TBX3, TBX4, TBX5, TBX6, TBXT, TCF3, TCF4, TCF7, TCF7L1, TCF7L2, TCFL5, TEAD1, TEAD2, TEAD3, TEAD4, TEF, TFAP2A, TFAP2B, TFAP2C, TFAP2E, TFAP4, TFCP2, TFDP1, TFE3, TFEB, TFEC, TGIF1, TGIF2, TGIF2LX, TGIF2LY, THAP1, THAP11, THRB, TLX2, TP53, TP63, TP73, TWIST1, UNCX, USF1, USF2, VAX1, VAX2, VDR, VENTX, VEZF1, VSX1, VSX2, XBP1, YY1, YY2, ZBED1, ZBTB12, ZBTB14, ZBTB18, ZBTB26, ZBTB32, ZBTB33, ZBTB6, ZBTB7A, ZBTB7B, ZBTB7C, ZEB1, ZFP42, ZFP57, ZIC1, ZIC3, ZIC4, ZIC5, ZKSCAN1, ZKSCAN5, ZNF135, ZNF136, ZNF140, ZNF143, ZNF148, ZNF16, ZNF24, ZNF263, ZNF274, ZNF282, ZNF317, ZNF341, ZNF354C, ZNF382, ZNF384, ZNF410, ZNF449, ZNF460, ZNF528, ZNF652, ZNF682, ZNF684, ZNF740, ZNF75D, ZSCAN29, ZSCAN4
Column: 41586_2023_6837_MOESM16_ESM.csv--motif_name
Caption: score within tumour cluster 1 using chromVAR48 (Fig. 4k (x axis) and Supplementary Table **13**  Spatial autocorrelation of chromVAR transcription factor motifs correlated with mesenchymal-like scores in tumour cluster 1, human melanoma

Genes (17): BATF3, HNF1B, IRF2, IRF7, IRF9, JDP2, JUNB, JUND, MITF, SOHLH2, SP8, SP9, TFE3, TFEB, TFEC, USF1, USF2
Column: 41586_2023_6837_MOESM16_ESM.csv--labels

Paper: PMC10764288
